Source: Rummagene, which extracts columns of genes from supplementary tables. Genes are given as human symbols even where the study used another organism, and not in the table's order.

Genes (38): ABL1, ABL2, ALK, AXL, BLK, BMX, BTK, CSF1R, CSK, DDR1, DDR2, EGFR, EPHA1, EPHA2, HCK, IGF1R, INSR, INSRR, ITK, JAK1, JAK2, JAK3, KDR, KIT, LCK, LTK, LYN, MERTK, MET, MST1R, MUSK, NTRK1, NTRK2, PRDX2, PRDX3, PRDX4, PRDX5, PRDX6
Column: DataSheet1.docx-0-Target

Genes (38): EPHA8, EPHB1, EPHB2, EPHB3, EPHB4, ERBB2, ERBB4, FER, FES, FGFR1, FGFR2, FGFR3, FGFR4, FGR, FLT1, FLT3, FLT4, FRK, FYN, NTRK3, PDGFRA, PDGFRB, PTK2, PTK2B, PTK6, RET, ROS1, SRC, SRMS, SYK, TEC, TEK, TNK2, TXK, TYK2, TYRO3, YES1, ZAP70
Column: DataSheet1.docx-0-Target_1

Paper: PMC12325182
